Paper: PMC9563506
Source: Rummagene, which extracts columns of genes from supplementary tables. Genes are given as human symbols even where the study used another organism, and not in the table's order.

Column: 13046_2022_2477_MOESM4_ESM.doc-0-Genes
Caption: SYBR® Green Premix Pro Taq HS qPCR Kit (Accurate Biotechnology) in the Roche LightCycler® **4**  Additional file 4: Supplemental Table S4. Primers used for qRT- PCR
Genes (8): CXCL9, FCGR1A, GAPDH, IL10, IL13, IL1A, IL6, PCSK9
